Paper: PMC7249449
Source: Rummagene, which extracts columns of genes from supplementary tables. Genes are given as human symbols even where the study used another organism, and not in the table's order.

Column: 12859_2020_3551_MOESM2_ESM.csv--Unnamed_1
Caption: ratios, we performed DoG transcript discovery on mock-, IAV-, and ΔNS1-infected samples (Supplementary Table **2**)  Additional file 2. Supplementary Table 1: List of primary induction and read-in genes identified in IAV-infected macrophages
Genes (403): ACOD1, ADAD1, ADAM33, ADGRE1, ADRB2, AGRN, AIM2, AMPD1, ANKRD22, ANKRD42, APH1B, APLF, APOBEC3A, APOBEC3F, APOBEC3G, APOL1, APOL3, APOL4, APOL6, ARC, ARMCX4, ASCL2, ASPHD2, ASTL, ATP10A, ATP6V0A4, ATXN7L1, AXL, BATF2, BATF3, BCL2L14, BLZF1, BRIP1, BTLA, C17orf67, C1QTNF6, C21orf91, C5, CADM3, CALHM4, CALHM5, CASP5, CCDC28B, CCDC89, CCL15, CCL16, CCL3L3, CCL4, CCL4L2, CCL5, CCL8, CCNA1, CCNE2, CD274, CD69, CD79A, CDK5R1, CDKL2, CENPU, CFAP61, CFAP91, CFH, CGAS, CHRNA5, CLEC9A, CLHC1, CMPK2, CMYA5, CNDP1, COL12A1, COL9A3, CPE, CPED1, CSRNP1, CXCL10, CXCL11, CXCL9, DCAF4L1, DCLK3, DDN, DDX60, DHDH, DNAAF1, DNAH17, DPP4, DTNA, DTX1, DTX3L, EAF2, EGR1, EIF2AK2, ENDOV, ENPP6, EPSTI1, EREG, ESYT3, ETV2, ETV7, EXOC3L1, FAM177B, FAP, FBXO43, FFAR2, FGD2, FNDC5, FOSB, FOXD4, FOXD4L1, FPR2, FREY1, FXYD6, FZD4, GADD45B, GARIN4, GBP1, GBP3, GBP4, GBP5, GBP7, GCA, GCG, GCH1, GDF9, GHSR, GIMAP2, GIMAP4, GIMAP7, GKN1, GMPR, GNRH2, GPBAR1, GPR155, GPR180, GSDMC, GTF2B, GTPBP1, HAPLN3, HCAR2, HDX, HEATR9, HELB, HELZ2, HERC5, HERC6, HES4, HESX1, HIP1R, HIVEP2, HORMAD1, HPSE, HRH2, HSPA1B, HSPA2, ICAM5, IDO1, IDO2, IFI35, IFI44, IFI44L, IFI6, IFIH1, IFIT1, IFIT1B, IFIT2, IFIT3, IFIT5, IFITM2, IFITM3, IFNA1, IFNA13, IFNA14, IFNA2, IFNA5, IFNA8, IFNB1, IFNL1, IFNW1, IGF2BP3, IGFBP4, IL10RA, IL15, IL15RA, IL19, IL27, IL6, INSL4, IRF1, IRF2, ISG15, ISG20, JADE2, JAK2, JAK3, JAM2, JUP, KDM4D, KIAA0040, KIAA0319, KIAA1549, KLF2, KLF4, KPTN, LAMA2, LAP3, LDHAL6B, LMLN, LY6G6C, LY9, LYSMD2, LYZL6, MAS1, MASTL, MCM10, MCOLN2, MDC1, MLKL, MPO, MS4A12, MS4A13, MS4A5, MT1A, MT1M, MT2A, MX1, MX2, MYBL1, MYBPHL, MYH10, MYLIP, MYO1A, NCF1, NCOA7, NEK11, NEMP2, NEURL3, NEXN, NNAT, NPY1R, NR4A2, NSUN6, NT5C3A, NUB1, NUPR1, NXT2, OAS1, OAS2, OAS3, OASL, OPALIN, OR52B4, OR52E4, OR52E5, OR52N2, OR52N4, OR5AU1, OTOR, P2RY12, P2RY6, PABIR3, PARP10, PARP14, PARP15, PARP9, PATL2, PCGF5, PDCD1LG2, PDE4B, PDGFRL, PFKFB3, PLA1A, PLA2R1, PLAAT4, PLCG1, PLEKHA4, PLK2, PLOD2, PLSCR1, PLSCR2, PLSCR4, PM20D2, PMAIP1, PML, PNLDC1, PNPT1, POLG2, PPEF2, PPM1K, PRICKLE1, PRKG2, PRUNE2, PTGS2, PYHIN1, QTMAN, RAB39B, RABGAP1L, RASD1, RBBP6, RBCK1, RBM43, RBMXL1, REC8, RGL1, RGS2, RGS22, RIGI, RMI2, RND1, RNF144A, RNF19B, RNF213, RNF43, RSAD2, RTP4, RUFY4, RUMY1, RUNX3, SAMD4A, SAMD9, SAMD9L, SASH1, SCIN, SCN1B, SDAD1, SDS, SECTM1, SEMA4D, SERPINB9, SERPING1, SHFL, SIGLEC1, SLAMF1, SLC12A7, SLC18B1, SLC25A28, SLC25A34, SLC2A2, SLC2A9, SLC43A1, SLFN12, SLFN12L, SMCHD1, SNAI1, SOCS1, SP110, SP140, SPDYE4, SPTBN5, SRMS, SST, STAP1, STARD5, STIMATE, SYTL2, TAFA2, TAGLN, TAL2, TAP1, TASL, TBX19, TCF4, TDRD7, TENT5A, TEX14, TFDP2, TFPI2, TKTL2, TLL2, TLR10, TLR3, TLR7, TMEM107, TMEM171, TMEM252, TMEM54, TNFAIP6, TNFSF10, TNFSF13B, TOR1B, TRAFD1, TRANK1, TRIL, TRIM22, TRIM31, TRIM5, TRIM69, TSPOAP1, TTLL10, UBE2L6, UBXN6, USP18, VAMP5, WDR49, WDR64, XAF1, ZAR1L, ZBP1, ZC3HAV1, ZC3HAV1L, ZCWPW2, ZNF300, ZNG1B, ZNRF2, ZPLD1

Column: 12859_2020_3551_MOESM4_ESM.csv--Supplementary_Table_3_List_of_IAV-associated_eQTLs_mapped_to_primary_induction_and_read-in_genes; 12859_2020_3551_MOESM4_ESM.csv--Unnamed_1
Caption: be more likely to map near or within the gene itself. We found that 9/**3**  Additional file 4. Supplementary Table 3: List of IAV-associated eQTLs mapped to primary induction and read-in genes
Genes (39): ADGRE1, APOL4, ASPHD2, AXL, BRIP1, CENPU, CHRNA5, DNAAF1, DNAH17, FOXD4, FOXD4L1, FPR2, GBP3, GMPR, GPR180, HAPLN3, IFIT1B, IRF2, JUP, MASTL, MCM10, MS4A12, MS4A5, NSUN6, NUPR1, PARP15, PDCD1LG2, PFKFB3, SCN1B, SDS, SLC12A7, SLC18B1, SLC43A1, SPTBN5, STAP1, STIMATE, TAGLN, TOR1B, TRIM5

Column: 12859_2020_3551_MOESM3_ESM.csv--Unnamed_1
Caption: Additional file 3. Supplementary Table 2: DoGs discovered by ARTDeco for IAV-, ΔNS1-, and mock- infected macrophages. Genomic coordinates are relative to the hg38 version of the human genome
Genes (1306): ABCA6, ABCC1, ABCF3, ABCG1, ABHD12, ABI1, ABL2, ABR, ABRAXAS2, ACAD9, ACAT1, ACAT2, ACKR4, ACO1, ACOD1, ACOT9, ACOX3, ACP2, ACSL1, ACTB, ACTR2, ACTR3, ACTR8, ADAM17, ADCY7, ADGRE5, ADIPOR1, ADK, ADPGK, ADPRH, ADPRM, ADPRS, AFF4, AGFG1, AIDA, AIM2, AIMP1, AKAP10, AKIRIN1, AKR1A1, AKR1B1, AKR7A2, ALCAM, ALDH1A1, ALDOA, ALG10, ALPK1, ALYREF, AMD1, ANAPC4, ANKRD22, ANKRD36C, ANKRD42, ANTKMT, ANTXR2, ANXA1, ANXA11, ANXA2, ANXA5, AOAH, AP3B1, AP5B1, AP5M1, APH1A, APH1B, APOL2, APOL6, APPL1, AQP9, ARAP1, ARAP2, ARF4, ARHGAP10, ARHGAP18, ARHGAP25, ARHGAP31, ARHGEF11, ARHGEF2, ARID5A, ARID5B, ARK2N, ARL11, ARL4A, ARL5B, ARL8B, ARLN, ARMC10, ARMCX1, ARPC1B, ARRDC4, ASCL2, ATAD1, ATF4, ATP1B1, ATP2C1, ATP5PB, ATP6V0D2, ATP6V0E1, ATP6V1C1, ATP6V1G1, ATP6V1H, ATP8B4, ATP9B, ATRIP, ATXN7L3B, AVPI1, AZI2, AZIN1, B2M, B3GNT2, B4GALT5, BACH1, BAG1, BAG4, BAK1, BAZ1A, BBX, BCL10, BCL2L13, BCL6, BCLAF1, BET1, BFAR, BHLHE41, BICD2, BIRC2, BLTP1, BLTP3A, BLVRA, BLZF1, BMP2K, BRCC3, BRD2, BST2, BTAF1, BTBD10, BTBD19, BTG3, C11orf58, C18orf21, C18orf32, C1D, C1QA, C3orf38, C6orf120, C6orf47, C7orf25, C9orf72, CACUL1, CACYBP, CALHM2, CALHM4, CALHM5, CALHM6, CAP1, CAPG, CAPRIN1, CAPZA2, CARD14, CARD16, CASP10, CASP12, CASP4, CASP5, CASP7, CASP8, CASTOR2, CATIP, CBLB, CBLL1, CCDC102B, CCDC117, CCDC134, CCDC50, CCDC6, CCDC88A, CCL13, CCL2, CCL23, CCL3, CCL4, CCL4L2, CCL7, CCL8, CCNG1, CCNL1, CCNT1, CCR1, CCR5, CCRL2, CD164, CD274, CD300C, CD40, CD44, CD47, CD53, CD63, CD69, CD74, CD80, CD82, CD83, CD84, CD86, CDC42, CDC73, CDK1, CDK17, CDKL2, CDKN2AIP, CEBPB, CENPH, CENPL, CENPU, CEP83, CEPT1, CFAP91, CFLAR, CGAS, CH25H, CHCHD2, CHD2, CHIC2, CHMP1A, CHMP2B, CHMP3, CHMP5, CHORDC1, CHST11, CHTOP, CIP2A, CIRSR, CISH, CITED2, CLEC12A, CLEC12B, CLEC1A, CLEC2B, CLEC4E, CLEC9A, CLHC1, CLIC2, CLIC4, CLIP4, CLK4, CLTC, CMTR1, CMYA5, CNBP, CNDP2, CNIH3, CNOT1, CNOT2, CNOT6L, COG5, COL12A1, COL22A1, COP1, COPS8, COQ7, CORO1C, COX7A2, COX7C, CPEB2, CPQ, CRCP, CREB3, CREBZF, CREM, CRIPT, CRK, CRNKL1, CSF1, CSF2RB, CSNK1A1, CSRNP1, CTNNBL1, CTNND1, CTSB, CTSC, CTSL, CTSZ, CXCL1, CXCL10, CXCL11, CXCL2, CXCL3, CXCL8, CYCS, CYP51A1, CYTIP, DAPP1, DARS2, DBI, DCAF12, DCP1A, DCP2, DCPS, DCSTAMP, DCTN4, DCTN6, DDAH2, DDX17, DDX19A, DDX20, DDX3Y, DDX60, DDX60L, DEK, DERL1, DHCR24, DHRS9, DHX15, DHX16, DHX9, DICER1, DIP2B, DLST, DMTF1, DMXL1, DNAAF1, DNAJA1, DNAJA4, DNAJB1, DNAJB9, DNAJC13, DNAJC19, DNAJC7, DOCK4, DPH3, DPP4, DPYD, DRAM1, DRAM2, DRC1, DTWD2, DTX1, DTX4, DUSP2, DUSP22, DUSP5, DYNC1I2, DYNLT1, DYRK2, EDEM1, EDF1, EEF1A1, EFR3A, EGR1, EGR2, EIF1, EIF1B, EIF2AK2, EIF3E, EIF3H, EIF3I, EIF3J, EIF4A2, EIF5, ELF1, ELK1, ELOVL5, EMC2, EMC3, EMILIN2, EML4, EMP1, EPC1, EPSTI1, ERCC5, ERCC6L2, ERCC8, EREG, ERP44, ESCO1, ESF1, ETF1, ETFA, ETNK1, ETV6, EVL, EXOC8, EXOSC9, EXT2, FAABTP, FABP5, FADS1, FAM111A, FAM120AOS, FAM135A, FAM13B, FAM151B, FAM177B, FAM76B, FAM89A, FAM91A1, FANCA, FASTKD2, FBXL5, FBXO38, FBXO39, FBXO4, FBXO5, FCER1A, FDX1, FECH, FEM1B, FEM1C, FERRY3, FGD2, FGL2, FGR, FHL3, FIGNL1, FKBP15, FMNL2, FMNL3, FMR1, FN1, FNDC3A, FNDC3B, FNDC5, FNIP2, FOS, FOSL2, FPR3, FRRS1, FRS2, FTH1, FTL, FUBP1, FUOM, FXR1, G3BP1, G3BP2, GAB2, GABPA, GALNT1, GARIN4, GBP1, GBP3, GBP4, GBP5, GCA, GCH1, GCLC, GDAP2, GDI2, GEM, GHITM, GHSR, GIMAP2, GIPC2, GK, GK5, GKN1, GLIPR1, GLRX3, GLUL, GLYCTK, GM2A, GMFB, GMPR, GNA12, GNA13, GNB4, GNG10, GNG5, GNL3, GNL3L, GNPTAB, GNS, GOLGA4, GOLPH3L, GORAB, GORASP1, GPBP1, GPC4, GPNMB, GPR65, GPRIN3, GRHPR, GSAP, GSN, GSTO2, GTF2B, GTF2E2, GTF3C3, GTF3C6, H3-3B, H4C1, HAPSTR1, HAVCR1, HAVCR2, HBP1, HBS1L, HDHD2, HECA, HELZ2, HERC4, HERC5, HERC6, HESX1, HEXB, HIKESHI, HINT3, HIVEP2, HK2, HK3, HLA-A, HLA-C, HLA-DOB, HLA-DPB1, HLA-DQB1, HLA-DQB2, HLA-DQB3, HLA-DRB1, HLA-DRB5, HLA-E, HLA-F, HMGCS1, HMOX1, HNMT, HNRNPA2B1, HNRNPAB, HNRNPDL, HNRNPF, HNRNPK, HNRNPLL, HNRNPU, HPS5, HSD17B12, HSH2D, HSPA13, HSPA1A, HSPA8, HSPB1, HSPH1, IDI1, IDO1, IER5, IFI16, IFI27, IFI35, IFIH1, IFIT2, IFIT3, IFIT5, IFITM5, IFNA5, IFNAR1, IFNB1, IGF2BP3, IGFBP4, IGSF6, IKBKE, IL10RA, IL15, IL1A, IL1B, IL1RN, IL4I1, IL7R, ILRUN, INAFM2, ING3, INSIG1, INTS6, IRF1, IRF2, IRF2BP2, IRF5, IRF7, ISG15, ISG20, IST1, ITGAX, ITGB1, ITIH4, JAK1, JAK2, JARID2, JMJD1C, JUN, KANK1, KARS1, KAT2B, KATNBL1, KBTBD2, KCNA3, KCNJ2, KCTD12, KDM2A, KDM6A, KIAA0319, KIAA0930, KIAA1549, KIAA1586, KIF20B, KLF4, KLF6, KLHL6, KLHL9, KMO, KMT2E, KPNA1, KPNB1, KRIT1, KYAT3, KYNU, LACTB, LAMP2, LAMTOR3, LAP3, LAPTM4A, LARP1, LCP1, LGALS3, LGALS8, LGALS9, LHFPL2, LIMK2, LIN7C, LIPA, LLPH, LMO2, LMO4, LONRF3, LPIN2, LPXN, LRCH3, LRIF1, LRP12, LRRC8B, LRRFIP2, LSM8, LST1, LY6E, LY9, LY96, LYN, M6PR, MACF1, MAFB, MAGOHB, MAGT1, MAML2, MANBA, MAP1LC3B, MAP3K8, MAPKAPK3, MAPKAPK5, MAPRE1, MARCKS, MAS1, MASTL, MAT2A, MBNL1, MBOAT1, MCMBP, MCTP1, MDFIC, MED28, MED6, MFSD1, MGAT1, MGAT2, MICB, MID2, MIER1, MILR1, MINDY3, MITF, MIX23, MLX, MMADHC, MNDA, MOB1A, MOB4, MORF4L1, MORF4L2, MOV10, MPDU1, MPO, MRC1, MRFAP1, MROH1, MRPL17, MRPS18C, MRPS30, MRTFA, MRTO4, MS4A13, MS4A14, MS4A4A, MSC, MSL3, MSR1, MT2A, MTFR2, MTMR10, MTMR2, MTPN, MUL1, MVP, MX1, MX2, MXD1, MYBPHL, MYCBP2, MYL12A, MYO1E, MYOF, N4BP2L1, NAA20, NAA35, NAA50, NAAA, NABP1, NAF1, NAGA, NBN, NCBP1, NCF2, NCOA4, NCOA7, NCOR1, NDNF, NDUFAF3, NDUFB4, NEDD1, NEK11, NEK6, NEMP2, NEU3, NEXN, NFE2L1, NFE2L3, NFKBIA, NFKBID, NFKBIZ, NIBAN1, NINJ1, NIPA2, NMD3, NMNAT1, NOAZFP, NPL, NR3C1, NR4A3, NRAS, NRBF2, NRDC, NRP1, NSMAF, NSUN2, NSUN3, NT5C2, NT5C3A, NUB1, NUDCD1, NUDT16, NUDT18, NUFIP2, NUP54, NXT2, OAS1, OAS3, OCSTAMP, OGFRL1, OPALIN, OPTN, OR52E4, OR52N2, OR52N4, OR56B2, OR6K3, OR6N1, ORMDL2, OSER1, OSGIN2, OST4, OSTF1, OTUD1, P2RY12, PANK2, PANX1, PAPOLA, PAQR5, PARP12, PARP14, PARP9, PATL1, PBDC1, PCF11, PCNX1, PDCD10, PDCD1LG2, PDE3B, PDE4B, PDHB, PDK3, PDSS1, PEA15, PELI1, PFN1, PGGT1B, PGK1, PGM2, PHLDA3, PI4K2B, PICALM, PIK3AP1, PIK3R5, PIM3, PIWIL4, PLA2G7, PLAA, PLD1, PLEK, PLEK2, PLEKHF2, PLEKHO1, PLSCR1, PLSCR4, PM20D2, PMAIP1, PML, PNP, PNPT1, PNRC1, PNRC2, POFUT1, POGK, POLDIP2, POLG2, POLH, POLL, POLR1E, POLR2B, POMK, POMP, PPBP, PPDPF, PPEF2, PPID, PPIG, PPM1D, PPM1K, PPP1R10, PPP1R15A, PPP1R15B, PPP2R2A, PRDX1, PRKAB1, PRKG2, PROKR1, PRPF38B, PRPF40A, PSAP, PSEN1, PSMA3, PSMA4, PSMA6, PSMA7, PSMB2, PSMB3, PSMB7, PSMB9, PSMC2, PSPC1, PTBP3, PTEN, PTER, PTP4A1, PTPN12, PTPRC, PTPRO, PTX3, PYHIN1, PYROXD1, QKI, R3HCC1L, RAB11A, RAB12, RAB20, RAB21, RAB24, RAB39A, RAB3GAP1, RAB5A, RAB5IF, RAB9A, RABIF, RAD21, RAD23B, RAP2B, RAPGEF1, RAPGEF2, RARS1, RASA1, RASGEF1B, RASGRP3, RASSF4, RASSF5, RBM12B, RBM43, RBM47, RBM5, RBPJ, RCHY1, RDH14, REL, RELA, RELT, RGL1, RHBDF2, RHOQ, RIC1, RICTOR, RIF1, RIGI, RIN2, RIPK2, RNASEH2A, RNF11, RNF13, RNF138, RNF144A, RNF144B, RNF146, RNF149, RNF19A, RNF19B, RNF20, RNF214, RPE, RPL11, RPL13A, RPL21, RPL22L1, RPL34, RPL35, RPL36, RPL36AL, RPL7, RPL7A, RPL9, RPS12, RPS16, RPS23, RPS26, RPS3A, RPS7, RPS8, RPSA, RRAGD, RRBP1, RRM2B, RSAD2, RSBN1L, RSPH3, RSPH4A, RSRP1, RTCB, RTN4, RTP4, RUBCN, RWDD1, S100A11, SAMD9, SAMD9L, SAMHD1, SAMSN1, SAMTOR, SAP18, SAT1, SAV1, SC5D, SCARB2, SCUBE2, SDC2, SDCBP, SDHAF1, SDHAF4, SEC23B, SEC23IP, SEC61A1, SEC61B, SEC61G, SECISBP2L, SERINC1, SERPINB1, SERTAD2, SF1, SF3B1, SFMBT1, SFPQ, SFT2D2, SGK1, SGMS1, SGTB, SH3BGRL, SH3BGRL3, SH3GLB1, SHOC2, SHTN1, SKIC3, SLAMF1, SLAMF7, SLAMF8, SLC15A3, SLC1A3, SLC22A1, SLC22A15, SLC25A24, SLC25A28, SLC25A32, SLC28A3, SLC2A6, SLC30A1, SLC31A1, SLC31A2, SLC35B3, SLC36A1, SLC37A2, SLC38A6, SLC39A8, SLC3A2, SLC41A2, SLC49A3, SLC49A4, SLC60A2, SLC66A1, SLC71A1, SLC7A11, SLC8A1, SLCO2B1, SLFN11, SMARCE1, SMC3, SMCHD1, SMCR8, SMIM15, SMNDC1, SNAPC3, SND1, SNRPB, SNRPB2, SNX10, SNX13, SNX14, SNX19, SNX2, SNX3, SOAT1, SOCS1, SOCS3, SOD2, SON, SOS1, SP100, SP110, SP140, SP140L, SP3, SPATS2L, SPCS2, SPCS3, SPDYE4, SPG21, SPOCD1, SPRED1, SPRY2, SPSB1, SQLE, SQOR, SRBD1, SRD5A1, SRGN, SRI, SRP14, SRP54, SRPK2, SRSF3, SRSF5, SRSF6, SRSF9, SSB, SSR3, STAC, STARD4, STARD8, STAT1, STAT2, STK17A, STK24, STK4, STOM, STOML1, STT3B, STX11, STX17, STX7, SYF2, SYK, TAB2, TAGAP, TANK, TASL, TBC1D2, TCF4, TDRD3, TENT4A, TFAM, TFEC, TFG, TFIP11, TFRC, TGFBI, THAP12, THEMIS2, THOC5, TIAM1, TIGAR, TIGD1, TIMD4, TIMM23, TIMM8A, TIMP4, TINF2, TIPARP, TLK2, TLL2, TLR1, TLR2, TM9SF3, TM9SF4, TMA16, TMBIM6, TMED7-TICAM2, TMEM106A, TMEM126A, TMEM126B, TMEM161B, TMEM185B, TMEM236, TMEM243, TMEM33, TMX1, TNF, TNFAIP3, TNFAIP6, TNFAIP8, TNFRSF10C, TNFRSF10D, TNFRSF1A, TNFRSF21, TNFSF10, TNFSF13B, TNIK, TNIP1, TNKS2, TNPO1, TNS3, TOMM20, TOMM70, TOPORS, TOR1AIP1, TP53BP2, TPP2, TPRG1, TPT1, TRA2A, TRA2B, TRAF1, TRAF6, TRAM1, TREM2, TREML1, TRIB2, TRIM21, TRIM23, TRIM27, TRIM33, TRIM56, TRIM69, TRIP12, TRMO, TRMT11, TRMT1L, TRMU, TRPS1, TSC22D1, TSEN15, TSLIG3B, TSPOAP1, TTC32, TTC39B, TTLL4, TUBB4B, TXN, TXNDC9, TXNIP, TXNRD1, U2SURP, UBB, UBC, UBE2B, UBE2D1, UBE2D3, UBE2J1, UBE2L6, UBL3, UBQLN1, UBR3, UCP2, UFM1, UGCG, UGP2, UNC50, UQCRFS1, UQCRQ, USP15, USP25, USP38, USP7, USPL1, UTRN, UTY, VASP, VCAN, VCP, VEZF1, VEZT, VIM, VMP1, VPS29, VPS37A, VPS41, VRK2, VTI1A, WARS1, WASF2, WASHC4, WASL, WDFY1, WDR37, WDR46, WDR5B, WHAMM, WSB1, WSB2, WTAP, XPA, XRCC5, XRN1, YARS1, YTHDC1, ZBTB43, ZC3H11A, ZC3H12A, ZC3H12C, ZC3H15, ZC3HAV1L, ZCCHC2, ZCCHC4, ZCCHC8, ZDHHC16, ZDHHC21, ZEB2, ZFAND2A, ZFAND5, ZFC3H1, ZFHX3, ZFYVE16, ZKSCAN4, ZNF207, ZNF22, ZNF24, ZNF267, ZNF277, ZNF281, ZNF300, ZNF302, ZNF322, ZNF35, ZNF460, ZNF513, ZNF526, ZNF543, ZNF573, ZNF622, ZNF654, ZNF669, ZNF697, ZNF699, ZNF706, ZNF79, ZNF805, ZNF880, ZNFX1, ZRANB2, ZSWIM6, ZXDA
